Gene lists read by software from the paper's tables and supplementary files (Rummagene). Names were converted to human gene symbols, whatever the organism studied; row order is not kept.

Genes (316): AAK1 ABCB7 ABHD5 ACAA2 ACAT1 ACE2 ACKR3 ACO1 ACOT13 ACSL1 ACTA1 ADA2 ADH5 ADI1 AGK AGL AK2 AK3 AKAP6 AKR1B1 ANAPC13 ANAPC16 ANO5 ANXA1 ANXA7 AP3S2 API5 APOBEC2 APOO ARHGEF6 ARL6IP5 ART3 ASB11 ASB12 ASB5 ASB8 ATP5F1B ATP5MG ATP5PB ATP6V0D1 ATP6V0E1 B3GALT2 BTF3L4 C11orf71 C1GALT1 CALU CASQ2 CCNG1 CCPG1 CDH13 CDIN1 CFAP68 CHMP2A CHP1 CIART CISD1 CLIP4 CMC2 CNIH4 CNOT7 COMMD6 COPS2 COPS3 COPZ1 COQ10A COX16 COX5B COX8A CPNE3 CREBL2 CREG1 CRIPT CRYM CRYZ CSE1L CSNK2A1 CX3CR1 CYP1B1 DBT DCTN3 DDX1 DEPP1 DERL1 DNAJA4 DNAJC13 DPP8 DRC8 DRG1 DSG2 DTNA ECH1 ECHDC1 EI24 EIF2A EIF4A1 EIF5 ELP5 EMC4 EPC2 EPM2A ETFDH EXOG FAHD1 FAM107A FAM204A FAXDC2 FBXO3 FBXO32 FCER1G FDFT1 FHL1 FITM1 FNTA FOXN3 FTO FXN GABARAP GABARAPL1 GFPT1 GHITM GJA5 GNPDA2 GON7 GOT1 GPN3 GPNMB GPR22 GPX3 GTPBP10 H2BC21 HBP1 HBS1L HHATL HLA-DPA1 HLA-DPB1 HLA-DRA HMGCS2 HSD17B12 HSDL2 IDH3A IFI30 IMPA1 INPP4B IPO11 IPO7 KIFBP KLHDC8B LANCL1 LCLAT1 LDHA LGALS8 LMBRD1 LMOD3 LPCAT3 LRRC49 LTAP1 MAOB MAP3K20 MAPK9 MAPRE2 MBIP MCCC2 ME2 MED1 METAP1 MGST3 MLLT11 MLX MMD MOCS2 MOSPD1 MPC1 MPC2 MRPL30 MRPL34 MRPL39 MRPL46 MRPL51 MRPS14 MRPS17 MSRB2 MYL12A MYPN NARS1 NARS2 NBN NCEH1 NDUFA12 NDUFA5 NDUFA6 NDUFAF1 NDUFB5 NDUFC2 NEK7 NIPSNAP2 NIPSNAP3B NLGN1 NPEPPS NPR3 NR1D2 NUP43 OXA1L OXCT1 OXNAD1 PALMD PAPOLA PCMTD1 PDK4 PEBP4 PEMT PEX19 PEX2 PFDN1 PFKFB2 PGRMC2 PHYH PIGK PIGT PIK3IP1 PIK3R1 PKIA PLPP1 PMPCB POLR2B POMP POPDC1 POPDC3 POSTN PPP1CC PPP1R3A PPP2R3C PRDX3 PRDX6 PRKAA2 PRUNE1 PSEN1 PSMA1 PSMA2 PSMA3 PSMA4 PSMB5 PSMC4 PSMD10 PSME1 PSMG2 PYROXD1 QTMAN RAB7A RAP1A RAVER2 RBM8A RHEB RIOK2 RNF103 RNF14 RNF146 RPS27L RRAGD RRM2B RSL1D1 SAMM50 SCRN3 SDHAF3 SDHD SELENOP SERINC3 SET SGCB SGCD SGCG SIKE1 SIRAL1 SKA2 SLC19A2 SLC25A12 SLC25A20 SLC2A12 SLC38A1 SLC47A1 SLC49A4 SLC5A1 SLMAP SLU7 SNAPC3 SORT1 SPIN1 SRPRA SSR3 ST6GAL1 STX11 SUPT4H1 SYNJ2BP TAF7 TAF9 TCAIM TCP1 TECRL TMED10 TMEM140 TMEM14B TMEM14C TMEM245 TMEM9B TOMM20 TSFM TSNAX TXNDC12 TXNL4B UBR1 UQCRB USP10 UTP4 VAMP2 VPS26C VSNL1 VTA1
Column: 11356_2019_5350_MOESM2_ESM.xls-DEGs-Unnamed_0
Caption: Screened with the thresholds of |log2(FC)| > **1**  (XLS 121 kb)

Genes (12): CCN1 CCNL2 CLEC2D DSC3 FCN2 HBB HSD17B3 KIAA1549L MPP3 TAS2R3 TTC14 VASH2
Column: 11356_2019_5350_MOESM2_ESM.xls-DEGs-Unnamed_15
Caption: Screened with the thresholds of |log2(FC)| > **1**  (XLS 121 kb)

Paper: PMC6657426
